Paper: PMC12567135
Gene lists read by software from the paper's tables and supplementary files (Rummagene). Names were converted to human gene symbols, whatever the organism studied; row order is not kept.

Column: pathogens-14-01068.nxml-Table_1-Gene
Genes (14): TTC27, TTC21B, BIVM, IFT122, ZMYND10, IFT80, TRMT2B, HYOU1, PWP1, CARNMT1, BCS1L, CFAP58, DYNC2I2, ERGIC3

Column: pathogens-14-01068.nxml-Table_2-Gene
Genes (24): MAP2K1, PRKAG1, TK1, PRKCB, ACP3, EEF2K, PGK1, DUSP12, DCAF1, FCSK, PTPMT1, STK16, PRKAB2, YES1, MAP3K1, HUNK, DOLK, LRRK2, IDNK, AK2, CERK, BCKDK, CMPK2, PI4KB
